Gene lists read by software from the paper's tables and supplementary files (Rummagene). Names were converted to human gene symbols, whatever the organism studied; row order is not kept.

Genes (1182): RPL12 EEF1A1 RPL26 PPIA MAGOH SCYL1 DCAF13 NSA2 IMP3 SRSF6 BAZ2A MCM4 TDRD3 RBBP4 H2AC18 FARSB H2AC4 RAP1B NOP16 SLC25A3 TRIM25 SURF6 TOP2A G3BP1 TP53 PRPF8 DHX30 ADARB1 SRPK1 RPS16 PES1 FTSJ3 DDX56 DHX15 OGG1 INPP5D DHX9 DDOST YBX1 COPA PSMD2 HNRNPH1 DAZAP1 ATP5F1C SRSF5 TRDMT1 IGF2BP1 RPL11 STAG1 PLEC RUVBL2 METTL8 BMS1 CYFIP2 H2BC13 H1-10 NOP56 SUPT16H APOBEC3D NVL MFAP1 EIF4G1 XAB2 H2AC6 NUP54 FAM120B API5 RPL13 MAK16 SMCHD1 ZNF598 H3C15 PRPF40A CCNT1 RPS7 EPPK1 MACROH2A1 PTPN1 DOCK2 GNL3 SMARCC1 AIMP1 TPX2 SART1 NCOA5 EPHB6 KIF5B NSUN2 RSL24D1 ACAP1 SNU13 RECQL WARS1 ABCF1 NKAP DNTTIP2 STRAP ARHGEF1 SMC6 THYN1 G3BP2 DDX46 UHRF1 ZCCHC17 DDB2 DDX43 GNAI3 PWP1 MAP4K1 RBM10 NUP133 AP3B1 CDC40 MED19 RSBN1 NCKAP1L RBBP7 STT3B CDCA8 HSP90AB1 SNRPF POLR1G EIF2S3B CLIP2 RRP7A NARS1 TOP1 NLRP3 PSMC1 RPL9 HSPD1 RPL7 STIP1 RAE1 PTBP3 DDX18 TRAP1 TAF15 FMNL1 PPIG MACF1 CDK1 EFTUD2 NOL12 HBS1L DHX38 DDX27 TSLIG3B CKAP5 SSRP1 EEFSEC PUM3 ARHGAP4 AIMP2 RNASEH2B RBM12B RPL5 RBM39 NUP155 TFAM EZR ASCC3 FRG1 AQR NOL10 SAFB2 GTF2I CS SH3KBP1 PRKRA HMGN3 RPS14 PRKDC EXOSC3 FANCD2 HNRNPH3 CIRBP VDAC3 TRMT2A STAT1 RDX MATR3 PGAM2 HEATR1 RCL1 SMC3 NUP93 PABPC4 BAZ1B SF3B2 PRMT5 LETM1 APOBEC3C PLCG2 SEPTIN2 TUBB4B PINX1 ANXA6 SKIC2 CARM1 NKRF NOLC1 ILF2 PAFAH1B3 SARNP HNRNPDL HSPA4 CHEK1 MAT2A RPS27A ATP2A2 NRAS METTL3 RPS17 IRF4 RRS1 PYM1 SLC25A6 TOP2B CCDC47 TSR1 SLTM RIGI CDC73 HDAC8 POLR2B SRRM2 FEN1 ANKHD1 TFRC AGPS PWP2 TCEA1 AKR1B1 NSUN5 STT3A HNRNPK EIF4A2 LSM14A RCC2 ACACA MNDA PSME1 NOL6 BLM SRPRB AP2A1 CENPV SRSF2 GAPDH SEPTIN1 MS4A1 PTPN6 ADARB2 MAGOHB AURKA ALYREF PMS1 HDAC2 ACADVL SRSF4 AGK SRP68 DDX47 RNASEH1 GNB2 CBX8 RPS4X BRD4 HNRNPH2 ARGLU1 HSPA1A PHF6 GAR1 TARBP2 AP2B1 FANCM EIF3A LARP4B SMARCAL1 DDX31 PGAM1 AKAP17A PPP1CC UTP18 PRPS1L1 ARPC2 DARS1 RBM22 PARP2 H2BC18 THRAP3 KMT2A H1-5 COIL H2BC15 SQSTM1 TMPO DIAPH1 PPA1 LMNA RRP9 DOCK10 EIF3I PPIB DKC1 RRP1 METAP2 CSNK2A1 CENPC C1orf35 TRIM28 NOP58 MPG RPL10A ZNF512 STAU2 RPL24 ATM SCAF1 SLC25A13 ABCE1 RBM34 PTBP1 PLD1 PFKP RBM26 SEM1 DIS3 KCNK1 DIMT1 EIF3D RAN RAB13 FARSA H2BC1 RACK1 RARS1 RAB7A DNAJA1 NOP9 HSD17B12 ATAD3A INO80 PLEKHO1 SIRT7 RPL13A RAD51 PHB1 NOSIP GCN1 CFL1 ISG20L2 PARP1 CSNK1A1 ARF4 CWC25 NUP58 XRN1 KRR1 PGK1 EIF2AK2 KPRP CCDC59 MTDH DNAJC13 FNBP1 MYCN AHNAK DNAJC8 KHSRP LIG3 TPI1 DDX21 FKBP3 NOP2 TREX1 CENPA RAB1B CHLSN MTHFD1L CCT7 LDHA SEPTIN7 ACTB WDR33 PRMT1 ATP5PO BRD7 NCAPD2 SRRM1 POLR3A SRP14 RPS2 MBD2 ERCC6L2 WDR6 NSD2 ZNF207 LRRC59 H1-0 TOP3B PSMD3 USP42 WDR75 TIAL1 DECR1 ATP5MG RAB11A EMC1 PDS5B MYO1C DDX3Y U2AF1 DDX54 PNO1 SKIC3 NAT10 PAICS RTEL1 TMEM214 UTP4 H2AJ RPL15 UBE2B WDR36 FANCL PRDX6 MYO5A PHGDH EML4 EPS8 GNL2 VDAC1 DNAJA3 TCP1 FN1 AATF HDAC1 DHX36 MCM3 FSCN1 KARS1 SMARCA5 MRPL12 WDR3 IGF2BP3 HNRNPUL1 YWHAZ ERCC4 NOL11 DDX39A LBR UTP11 RBM5 RPN2 RNF168 PSPC1 ASNS SLC45A2 ALDH18A1 TNIK EIF3L HNRNPL RPL38 NFAT5 LOC102724334 MSN ATP5PD KRAS AP3D1 SNRPD1 RBM8A EXOSC6 NAP1L4 YWHAQ SNRPA1 RAC1 NGDN VRK1 RPL23A PDIA5 CBX5 ATAD5 TAOK3 ILF3 NPM3 RUVBL1 H1-1 SRSF7 RPF1 EEF2 H2AX HYOU1 HLA-DRB1 APEX1 PFKL SNRPB CAPRIN1 RBM25 RECQL4 NUP62 SON AARS1 CCT2 MPHOSPH10 IPO9 ESYT1 APOBEC3B ZBTB24 RPS9 DEK RPS15A XRCC6 GTF2B RPS8 CEBPZ USP7 LSP1 CCDC124 PCBP2 SMU1 TARS1 MYO9B RPL7A TNRC6B MYH9 SETX SRSF11 ARHGEF2 PRPS1 KTN1 LUC7L2 MDM2 SNRPD2 REXO4 CLUH NCAPH FLG2 SNRNP70 TRIP4 DDX50 PDS5A AHCY ZNF616 CHERP DDX11 RPL4 HRAS SNRNP200 PRP4K SF3A1 HSPB1 CCT3 TUFM HMGB1 NOP10 ETF1 CAPZA1 NUMA1 CAP1 SF1 PA2G4 SARS1 POLR1A RPS25 FBXO31 ZFR CRYZ RNASEH2C ZPR1 LYAR TAP1 DNAJC2 SRPRA VCP EXOG GNL3L DHX16 U2SURP PPP2R1A ALKBH2 LRPPRC EXOSC4 UTP14A ABCF2 SLC25A5 RASAL3 DDX24 DDX49 HMGN2 SERBP1 CCAR1 FLNA RPS13 ANKRD17 RPL6 AICDA WRN CLTC SRP9 RB1 SLC25A12 YARS1 EIF4A1 ZNF280C SSB PAK1IP1 RAI1 SF3A3 XRN2 SIN3A HNRNPA2B1 COPB1 PYCR1 DIS3L RPRD1B NAA25 TRIM26 POT1 CGAS WASF2 RBM3 ACTR3 GNB1 SEPTIN6 RPS12 SF3B1 ACAT1 GLE1 RAB10 EIF5A2 NIFK DSG1 CRNKL1 KAT8 RPS3 WDR43 GPATCH4 RPL3 UBAP2 IMPDH2 BRIX1 RRP1B PNKP SERPINB9 CUL3 RECQL5 RPS10 LBHD1 MORF4L1 MAP4 RAVER1 RIOX1 MAPRE1 ZNF326 TENT4B TSLIG3A RPRD2 RPS5 VDAC2 RTCB RPLP2 H1-3 ATIC NMT1 CCT5 TRA2A RBM28 ENO1 HSD17B4 GART SMNDC1 HNRNPAB SUV39H1 EMD CHTOP ATP5F1A UTP6 SLU7 EIF2S2 EEF1G KIF23 PRRC2A SCYL2 AGO2 RPN1 GEMIN5 SRBD1 EXOSC10 SMARCA2 HNRNPA3 H2AC12 SNRNP40 UBTF NPM1 NUP210 RPS24 ZNF668 TRAIP DDX39B HNRNPM PRDX5 HLA-A EIF2D DDX3X KIF2A HMGB2 RAB15 NFKB2 ZC3H15 APOBEC3G UTP15 DNMT1 RBMXL1 HSPA5 RNGTT C1QBP RAB8B XRCC5 WDR46 TCERG1 PNN H4C8 GFPT1 MRPS7 FKBP4 EIF4G2 LARS1 LTV1 LLPH CTCF DDX41 PDIA3 SF3B3 MCM5 FANCA YTHDC2 PLRG1 RAB1A STOML2 H2BC5 DDX5 PRRC2C SNW1 NCAPG RRBP1 KDM6B SFPQ RPS11 ARF3 RBM14 HP1BP3 RFC4 AHCTF1 TRAF1 GIGYF2 BUB3 BRCA1 SFXN1 ZNF593 PRPF3 RPL27 PHIP MKI67 PEG10 P4HB THOC2 SP1 CCT8 CCT6A VARS1 SYNCRIP HSP90AA1 HELLS PIP5K1A PRPF19 EIF3F FAM120A SMARCA4 ENDOG MCM6 RAC3 EIF2S1 RPA2 SPOUT1 DHX33 CBX3 NDUFS2 DHX37 RPL30 RSL1D1 HRNR NOP53 RFC1 FUS TERF1 USP36 NUP205 WDR74 SRSF9 HCFC1 POLR3G SLC25A11 AHSA1 ZC3H11A MAP1S CACYBP HNRNPLL GTF2F1 RBM27 ACIN1 SMC1A RAD1 FCF1 EIF5AL1 MYBBP1A RAD52 TARS3 NXF1 SENP3 CCAR2 BOP1 HNRNPU HNRNPCL1 EIF3B RBM4B TFG ZC3HAV1 RPL23 STK10 SUPV3L1 NACA ACP1 ATP5PB H4C1 PRPF31 PAF1 KIFC1 RBMX2 OTUD6B FIP1L1 YBX3 WDR55 CHAF1B EMG1 PHF5A DROSHA THOC1 YWHAE SLIRP INCENP HLA-DQB1 EIF2B4 ERH KIF22 POM121C MND1 SART3 ARF1 UPF3B TCOF1 H2BC9 FANCI BRD9 RAD50 SRSF1 H2AC7 CSNK2A2 SRSF3 MDM4 RPL17 PCF11 EXOSC9 EHD4 HADHA LONP1 SP110 HNRNPA0 HNRNPC OAS3 FMR1 PCNA RAD9A KPNA2 SNRPD3 PHF2 H2BC12 IMMT POLDIP3 SUPT6H CUL4A RRP8 SRPK2 SPTAN1 USP39 SRP72 ME2 PGAM5 NUCKS1 EHD1 H2BC14 PSMD6 RNPS1 PRDX1 PIF1 GRWD1 AIFM1 NUP214 HDLBP PUM1 MCM2 RTRAF SMN1 GTPBP4 IARS1 PPP1R10 UBAP2L MARS1 RNASEH2A DDX1 NAP1L1 STAG2 CAND1 DDX23 IK ATP5F1B VIM DRG1 PPP1CB FXR1 ARCN1 EIF2S3 TBL3 SND1 CPSF7 GRSF1 TRA2B GADD45A QARS1 PABPC1 RALY SAP130 PRPS2 MBNL1 PCBP3 MTHFD1 ZNF346 SAFB MYL12A H2AC14 RPF2 EBNA1BP2 FMC1 MEPCE ELAVL1 PHB2 CCT4 PPAN IFI16 ADAR CLASP1 BCLAF1 NCF1 UPF1 SAMHD1 DAP3 SMC4 RFC5 CDYL2 NOC3L EIF6 GARS1 ALDOA YTHDF3 MSH3 CDYL NFKB1 POLD1 IMP4 SAMD9 RPS3A CORO1C AKR1B15 STAU1 GNAI2 WDR12 NKAPL SEPTIN9 ATR UQCRC2 ERCC6 RNF213 LCP1 RRP12 AP2M1 STRBP NONO DDB1 DDX52 CSDE1 NOC4L RPS6 FUBP3 RPS15 HSP90B1 POLR2A RRP15 XPO1 ZMYND11 TPR FASN EIF4A3 KHDRBS1 TBC1D10B NDUFA9 BUD31 PRPF6 RBMX AURKB H2AC11 MOV10 HUWE1 NCF2 HSPA9 HADHB RBM15 POP1 SRSF10 DDX17 YTHDF2 EEF1B2 EIF3C H2AC20 LMNB2 UBA1 HNRNPR TLN1 CORO1A RFTN1 VASP TXLNA PRPF4 AIRIM SMAP2 EWSR1 LMNB1 PDIA6 CMAS PNPT1 HNRNPUL2 SNRPG CAPZB KNOP1 MTA2 U2AF2 HSPH1 RANBP2 LARP1 H1-2 RFC3 NCBP1 LUC7L3 NUCLEOLIN ACLY RAP1A RPA1 PDCD11 DDX6 CHEK2 HNRNPA1 IPO5 DSP SNRPN RPS19 NHP2 UFL1 FUBP1 FANCG SSBP1 DNMT3B PSIP1 NLE1 CHD4 LRRC47 ZNF800 FLII CLINT1 PIP4K2A ATRX TUBG1 HNRNPD RAB8A H2AC25 NUP98 MTREX DHX29 PCBP1 VAPA POLR1F YTHDC1 MDC1 HSPA8 DENND3 YWHAG SET KPNB1 MRE11 KRI1 EEF1D CANX RBM4 MRTO4 PSMC3 RPSA CDC5L MSH2 CTPS1 RNF2 TNFAIP2 SNRPC SNIP1 CDCA7 RPA3 EIF5A PTPRC COPB2 TUBA1B SNRPE CCDC86 ATXN2 RBBP6 RAC2 DOCK8 ANXA2 SF3B6 EIF5B ALKBH3 PUF60 RPS18 SUPT5H RAB35 DYNC1H1 DDX19B ACO2 GOLGA2 BRD2 CLIC4 MSH6 RPLP0 HNRNPA1L2 PRIMPOL POLB ERCC5 YLPM1 NOL7 PKM CAD MYO1E ARHGAP17 HNRNPF NDUFS1 EPRS1 PFN1 WAS CPSF1 TUBB FBL HARS1 UTP23 TERF2 CCDC137 NUDC BRCA2 TARDBP DPYSL5 IDH2 TTF1 NUFIP2 CSE1L SPTBN1 USP10
Column: 12885_2026_16564_MOESM2_ESM.xlsx-Sheet1-Unnamed_2

Genes (8): NUP155 BRCA2 GAPDH PRKDC CHEK1 TPX2 BRIX1 RECQL4
Column: 12885_2026_16564_MOESM3_ESM.docx-0-Primer_name

Genes (13): CENPA APOBEC3B CDCA8 CDK1 AURKA AURKB DNMT1 CHEK1 FSCN1 KIF23 BRIX1 BRCA2 FANCI
Column: 12885_2026_16564_MOESM3_ESM.docx-1-Symbol

Genes (14): RPA3 PIF1 RFC3 RAD51 MCM4 RECQL4 TOP2A PRKDC MCM6 MKI67 MCM2 KPNA2 NUP155 TPX2
Column: 12885_2026_16564_MOESM3_ESM.docx-1-Symbol_1

Paper: PMC13695282
